Paper: PMC4237442
Source: Rummagene, which extracts columns of genes from supplementary tables. Genes are given as human symbols even where the study used another organism, and not in the table's order.

Column: pone.0113424.s002.doc-0-Gene_Name
Caption: were designed using Primer-BLAST [19]. All primers used in this study are listed in **Table S1**  Primer sequences for quantitative real-time PCR. (DOC)  Click here for additional data file
Genes (13): CDC25B, CDK1, CCNE1, CCNB1, CDKN1A, CDK4, CCND2, CDK6, GAPDH, CDK2, CCNA2, CDC20, GADD45A
